Paper: PMC11606711
Source: Rummagene, which extracts columns of genes from supplementary tables. Genes are given as human symbols even where the study used another organism, and not in the table's order.

Column: ott-17-1137.nxml-Table_1-Genes
Genes (8): ALK, BRAF, EGFR, KRAS, MET, RET, ROS1, TP53
